Source: Rummagene, which extracts columns of genes from supplementary tables. Genes are given as human symbols even where the study used another organism, and not in the table's order.

Genes (7): F9, F2, F3, ATP5PF, F7, F5, F8
Column: main.nxml-Table_1-Formulation; main.nxml-Table_2-Formulation

Paper: PMC11407980
